Paper: PMC11733288
Gene lists read by software from the paper's tables and supplementary files (Rummagene). Names were converted to human gene symbols, whatever the organism studied; row order is not kept.

Column: 41531_2024_Article_859.nxml-Table_1-Gene
Genes (19): PLEC, PES1, DRG1, SNRNP25, P4HTM, PBX3, GRB2, MSRA, UBTF, CNTLN, EIF3CL, DARS2, SH2B1, SMARCD1, MUC8, CCDC97, LIMA1, TRIM10, HID1

Column: 41531_2024_859_MOESM1_ESM.xlsx-Circulating_gene_PD-probeID
Genes (689): LRSAM1, TOR1A, TMBIM1, SNRNP25, ZNF568, ENPP2, PGF, IPO7, G3BP2, SLC66A1, SPNS1, RMND5A, BLVRA, NACAD, FASN, TPH1, DDHD2, HILPDA, CCDC88A, RUNDC3B, PHRF1, CD1A, COG2, PRRC1, ZNF879, ACOT7, NDRG1, ROPN1L, AHSA1, HINFP, CEP57, ARPP19, YARS1, MCTP2, THAP4, YTHDC2, RGS3, PPM1G, BNC2, SPG11, METTL3, MTF2, EGF, ICA1L, KIR2DL4, XPO5, ZDHHC7, FAABTP, WDR73, MAP4K4, CASP9, TARS3, ASB1, PKHD1L1, MORC3, MLX, KLHL25, SCAI, MGAM, LRRC75A, ZSWIM7, BST1, IFT122, YWHAG, CYP46A1, PLEKHO1, IGFALS, SH2B1, SLC6A19, ASIC1, S100PBP, TCN2, RRP7A, ALDH6A1, PSMC3IP, ADD1, CEP85L, LMAN2L, CCDC191, WSCD1, ITGA5, CCDC188, DMTN, SERAC1, ZNF592, CCDC18, TRIP12, CASKIN2, UBN1, CLIP3, BAP1, MALSU1, NECAB2, KATNB1, HPGDS, INTS5, MACF1, DARS2, LNP1, WDR6, ZNF664, DENND2D, FYCO1, EIF3CL, MAIP1, NEK10, ABCF1, ZC3H11A, RAB40C, RDH11, ATP23, CCNL1, ABCF2, PBX3, MRPS15, PHF23, DNAJC16, KLHDC3, VRK1, MIF4GD, INPP5E, SMARCD1, NUDT9, DNAJA3, KLF11, SECTM1, NAB1, NME2, CYLD, ANAPC4, ZDHHC8, IFI27, ENTR1, VAMP4, AAGAB, CCDC47, DPYD, DTX2, SLC25A46, INPP1, EME2, ACTR10, SLC39A11, MYLK4, SSBP4, AMIGO1, CCNH, SETD1A, SRPK1, GBP1, MPZL2, INAFM1, C2CD2, ITSN1, FEZ1, TMEM243, DYRK1B, ZNF519, GNAI2, NUP98, SPDL1, TRPC6, N4BP2L1, BLTP3B, LY96, PRKD1, TMEM38A, AGO2, MYLIP, SNRPF, GNA12, H1-7, CLN5, PRB3, NUDT7, LRCH3, HORMAD1, RPL39L, GLYCTK, CASD1, SAP18, DPF2, PCNX2, P2RY6, MCOLN2, RREB1, PRPSAP1, CHRNA10, AKT3, BOK, GPR171, MC1R, FAM174C, VAMP8, C11orf24, CLCN3, FCGR2B, STOX2, KCNAB1, ARIH2, IMMP2L, CCNB1IP1, CMKLR1, MCM3AP, TULP2, FBXO38, CREB3L2, PCYOX1, PKIA, SCRN2, SULT1A2, REEP6, COX14, CLEC3B, ZNF785, C8orf58, STEAP1B, RHCE, TIGD3, BBX, TBCC, ZNF805, ANKMY1, GPBAR1, KCNMB3, SKIL, EIF2B4, ARMC7, SPDYE18, NEXN, MPZL3, TMED8, TRIM22, PCBD2, TARBP2, PTX4, CCAR2, PATL2, PRR13, METTL17, ATP8B4, WEE1, CEL, ISCA1, ATIC, GUF1, TMPO, QSOX1, SMARCC1, TBL3, PPP1R12C, ZMPSTE24, ZCCHC2, RANGAP1, ITK, IGSF9, CHRNB1, PDZK1IP1, CRMP1, GRHPR, CYRIB, NUP85, SSC4D, FBXO3, SLC16A3, PTGES, MAPK7, CSTA, OR52K1, PPP1R15A, KCNH3, MSRA, FEM1B, SRP9, OR10AD1, CLN8, DBT, PEX13, RASGRF2, SAXO4, ZNF184, PLEKHG4, HOXB7, ANO5, NOXRED1, CHEK1, RAB3A, PRX, RPL31, GOLM1, S100Z, IGF2BP3, SNAP47, PLD3, SSBP2, SLC46A2, C8orf82, SLC25A1, CCDC97, NIPSNAP1, DIRAS1, TOR2A, ARID2, POLR2A, LIMA1, SRD5A3, CPT1A, TMED5, DENND3, TUFM, POLA2, SLC61A1, ZNF432, NOTCH2, LRIG2, CNNM4, NDN, SAMD15, CFAP92, HMGN1, IL1R1, CCDC57, PXDC1, ANGPT2, SOCS4, NSD3, ZNF607, P4HTM, FKBP9, NIFK, CNNM3, SEC11A, PPP1R13L, NRBP1, CRB2, CLTCL1, TADA1, UBXN2A, TRIM26, ODR4, MAPK1, BIN3, SPG7, HSPG2, PRICKLE2, MN1, SCOC, GNA15, MRPS34, HSDL1, CDC5L, CSTB, NT5C, TIMCC, PRR4, MRPS7, SLC75A1, UBE4B, SAC3D1, TATDN3, UBTF, NDUFA9, CNTLN, GALK2, ZNF383, MAL, FCRLB, DHODH, MGAM2, FASTKD4, MSL2, COL4A3, BKGD, ZFYVE26, SLC13A4, FBXO34, LEAP2, SPPL2B, IFRD2, NAA30, MAN2B1, DENND2C, CDAN1, PRKRA, ARHGAP39, CDC42EP2, DNAAF10, SDHAF2, PDLIM2, HEXIM2, PDCD1LG2, POGK, DRC9, TNFRSF13B, PTPMT1, ZNF490, MBOAT4, GFPT1, KIAA1586, TEX101, DCAF17, RPA1, CTSO, PDHB, PROK2, AFDN, SLC25A45, PROX2, ATP2A1, ARSA, MLST8, HID1, PLPP5, MAPK8IP1, DGUOK, SYNGR3, POLD3, FHOD1, PROM2, PATL1, CDKN2D, POLE4, KPNA1, ENPP5, C9orf43, NME3, KLF10, CACNA1E, SESN1, KCNAB2, KLHL36, SOX8, P2RY14, TEF, EIF3C, CD34, AUH, NFU1, TFPI, FBXO10, KIAA0930, DHX57, CERS5, VWA5A, ABHD17C, POU5F1B, UBE2Q1, EHBP1L1, SREBF1, EXOSC6, BCL7B, PLPP1, MTMR2, DNAJB4, EGR3, PRIM1, HLA-G, PLEKHA4, ZRANB2, FANCA, BAG4, TRIM44, PPL, SERTAD1, ABHD15, CXCL1, CD2BP2, ERV3-1, CLCN7, UQCC3, CAD, CNRIP1, C5orf24, RPL9, LBHD1, KREMEN2, ZDHHC3, AGTPBP1, OAS2, TRAF5, BRF1, GCK, FNDC3A, APPL2, RNF7, VIPAS39, ABITRAM, WDHD1, PPCDC, NRDE2, PSMD2, SCAF11, ENPP4, RHOT1, CERS2, USO1, KLHL21, EFL1, SPART, YBEY, TEX29, DNM3, TAL1, H2AX, GSR, HLA-DRA, GPNMB, GALNT1, KCTD2, XPO6, CD160, NUDT16L1, CSRNP2, MAPK11, PHF5A, RMI1, GOLPH3L, MNDA, NCKIPSD, LRATD2, GREP1, ZNF391, DNLZ, POLR3C, EAF2, METTL8, RAB11FIP3, ANKRD11, RBM43, TRAF6, TRAT1, FRS2, PLEC, RNF13, KNTC1, CLXN, ATXN7L2, MFSD6, NAIP, MAPKAP1, GALC, TNFRSF1B, L3MBTL2, CAMLG, GRB2, IKBIP, DRG1, CLASP1, SUMO2, APOL2, PPP2R5C, METTL13, STX3, CNIH1, COPZ1, GOT2, DNAJA4, PACS2, TIMM29, ELL2, TRIM69, PLXNB2, UBE2D4, GTF3C4, GLDC, SMIM24, DICER1, RAP1GAP2, BUD31, FAM76B, TMEM184A, TMEM106C, BATF2, ACOXL, NUP42, BCL10, NPAT, SECISBP2L, NID2, LRRC14, CIRBP, ANKRD23, COG5, BECN1, JPT1, PPM1M, ABHD6, RASGRP4, ERCC2, ZNF691, STMP1, CDADC1, ARHGAP42, PPP5C, INSIG1, ATXN2L, NUBP2, ACVR1B, ARHGEF35, ACVR2A, CCDC92, DYNC1I1, NOP14, CHPF2, SEC16A, PIGM, ARF5, RNF112, GLT1D1, ARL17B, LRRC2, CD48, C1orf198, TRIM10, SETDB1, ZNF225, GRK4, DPAGT1, PLEKHA3, PWWP2A, TEKTIP1, CSK, CNOT11, COL1A1, DR1, ZNF132, JPT2, IFI30, NDFIP1, RBBP6, SF3B3, IQCB1, CDC42BPA, SHISA5, SH2D4A, SLC4A1, SOCS6, TP53I13, HIVEP1, CLDN12, CTSK, PRDM5, FAM89A, PDK4, CATSPERE, ZNF141, NR1D2, ASAP3, NAA35, GMFB, ADORA2A, RAB29, ZZZ3, ZYG11B, RPS27L, PRDX6, PSMD8, CYP4F22, OBSL1, MARVELD2, HLA-A, FBXW7, PES1, ZBTB48, AAMP, NUDT15, KRTCAP3, ATRIP, ZNF680, XPO1, POLR1E, ASPSCR1, RACGAP1, LARP1B, SNX17, MINDY1, TAS2R5, COG4, IFITM10, ZNF524, GAB2, STARD7, PIAS3, TUT7, PHC3, GGCX, INPPL1, GOLGA5, LTBP3

Column: 41531_2024_859_MOESM1_ESM.xlsx-Circulating_gene_PD-Gene
Genes (689): ACOT7, MGAM2, MARVELD2, ABCF1, BST1, UBE2Q1, CHRNB1, ATP8B4, CASP9, ICA1L, NECAB2, AUH, CLXN, GRHPR, S100PBP, TULP2, ANKRD23, EGR3, CASD1, CRB2, C11orf24, TMBIM1, PLPP5, TBCC, UBE4B, MAPK7, ARL17B, CSK, INPPL1, GNA15, ALDH6A1, FRS2, BIN3, ARMC7, UBXN2A, MAPK1, DNAJB4, GPNMB, FAABTP, PROM2, CD34, CNOT11, PES1, PRRC1, RAP1GAP2, SPDYE18, TOR1A, NFU1, LIMA1, DCAF17, ZNF607, GLT1D1, NID2, KLHL21, CHEK1, TRIP12, ATIC, ZNF785, TATDN3, PRX, RASGRF2, ENPP5, SETDB1, IGF2BP3, BKGD, GLDC, GUF1, N4BP2L1, DHODH, MTHFS, RAB29, CSTA, HPGDS, SECISBP2L, KCNMB3, SEC16A, PXDC1, CSTB, ZNF568, CERS5, ZMPSTE24, NUP85, ACOXL, MAPK8IP1, QSOX1, GBP1, CATSPERE, RNF7, METTL3, GNAI2, ELL2, NDN, FCRLB, INPP1, TBCE, IQCB1, CCDC88A, HLA-DRA, NDUFA9, CLCN7, KATNB1, NUDT7, ZNF680, WDR6, TNFRSF13B, MSL2, ZRANB2, RASGRP4, RPL31, WDHD1, BRF1, PBX3, OR10AD1, ENTR1, FAM89A, ATP2A1, MBOAT4, CCDC191, ZNF432, EGF, IFI27, NPAT, CLIP3, CREB3L2, CEP57, TUT7, CYP46A1, RACGAP1, FASTKD4, CYLD, SHISA5, TEKTIP1, C5orf24, SDHAF2, MAN2B1, DYNC1I1, POLE4, PRDX6, OAS2, PTGES, ARSA, STARD7, CD160, CPT1A, PCNX2, FBXO34, RNF112, KRTCAP3, PRR13, SPPL2B, CCNH, C8orf58, NOTCH2, MACF1, CCNL1, ARPP19, STMP1, MTF2, EME2, GOLM1, NUDT15, SCAI, TRIM69, ZNF184, CYP2B6, CHRNA10, PHC3, KLF11, SLC16A3, ZZZ3, PACS2, COL1A1, DR1, ZNF132, MSRA, VRK1, SEC11A, HLA-G, TCN2, MNDA, SAC3D1, APPL2, GOT2, KLF10, SESN1, C2CD2, DHX57, PPP2R5C, PDZK1IP1, NDFIP1, LNP1, MRPS15, DNAAF10, PRKD1, NME1-NME2, TPH1, LRIG2, ASB1, YTHDC2, MAPK11, REEP6, PIAS3, AFDN, SMARCC1, VWA5A, CD48, P2RY6, ITSN1, CLCN3, DENND3, OR52K1, ARHGAP42, PLXNB2, RAB40C, KNTC1, DNAJA3, MAP4K4, SH2B1, AGTPBP1, TMEM243, COG5, HEXIM2, PPL, THAP4, MAL, ACTR10, CDC42EP2, LRRC75A, TEX29, FCGR2C, PTX4, IKBIP, JPT1, GPBAR1, HILPDA, TNFRSF1B, POLR3C, DYRK1B, FHOD1, PTPMT1, BCL10, KCNAB2, KIR2DL4, ENPP4, UBTF, VAMP4, BUD31, GMFB, DICER1, DNAJA4, SCAF11, TRAT1, GCK, POGK, CCDC97, PROX2, CCDC57, NUDT16L1, TRIM44, PATL2, SLC39A11, COPZ1, NIPSNAP1, BECN1, UBE2D4, COG2, TOR2A, EXOSC6, LRSAM1, MALSU1, MPZL2, COG4, AKT3, CLTCL1, APOL2, POLA2, DPF2, PDK4, DNLZ, PLEKHG4, DNAJC16, GREP1, ATP23, BLTP3B, NSD3, YWHAG, RREB1, SLC75A1, DRG1, NRDE2, CD1A, ASAP3, ANO5, ZNF879, MRPS34, C9orf43, MTMR2, SH2D4A, SLC61A1, XPO1, TEF, CIRBP, GOLGA5, UQCC3, GOLPH3L, SETD1A, GTF3C4, ODR4, IFT122, GALC, NAA35, IFITM10, USO1, CYRIB, ABCF2, KCTD2, SECTM1, FBXW7, GFPT1, SLC25A46, METTL17, MN1, PDCD1LG2, KCNAB1, SULT1A2, TARS3, CXCL1, RRP7A, ERV3-1, POLR1E, IFRD2, DPAGT1, SRP9, SNRNP25, GPR171, HMGN1, PLEKHA3, SPG7, XPO6, MC1R, SAXO4, TMEM106C, MYLK4, PRR4, DENND2D, PPP1R12C, FEZ1, ANGPT2, TMPO, SAMD15, HSDL1, LRCH3, MCOLN2, FANCA, RBBP6, RGS3, BAG4, SOCS6, TAS2R5, SCRN2, MPZL3, SLC4A1, SLC66A1, ZNF524, MRPS7, HINFP, SYNGR3, NUP98, TAL1, YARS1, PKIA, GALK2, CDADC1, ZDHHC8, EIF3CL, SPART, PLEC, GGCX, NT5C, PLEKHA4, CNTLN, CACNA1E, PPCDC, PPM1G, ERCC2, CEP85L, CCDC92, EIF2B4, GNA12, RBM43, SSC4D, SMIM24, TRIM10, CLN8, AHSA1, TFPI, SCOC, SNX17, COX14, MINDY1, MYLIP, DTX2, VAMP8, AGO2, CCDC18, FBXO3, CNRIP1, PPP5C, TBL3, SREBF1, PRICKLE2, SUMO2, MAPKAP1, MCTP2, METTL13, HSPG2, HID1, KPNA1, CDC5L, EHBP1L1, HLA-A, GALNT1, MFSD6, RHCE, POU5F1B, NDRG1, RMI1, ACVR2A, SRD5A3, H1-7, STEAP1B, SERAC1, ZNF691, RPL9, FCGR2B, CCDC47, CMKLR1, ZNF592, TIMM29, ZNF225, CAMLG, PSMD8, AAGAB, ZNF490, SKIL, LBHD1, FNDC3A, LRRC2, IGSF9, MGAM, YBEY, SNAP47, METTL8, ARHGAP39, PKHD1L1, SPG11, OBSL1, RUNDC3B, KIAA1586, GLYCTK, MLST8, SLC46A2, FASN, TRPC6, TARBP2, LRATD2, IGFALS, CDAN1, NEXN, CNIH1, LARP1B, LTBP3, TRIM22, CASKIN2, NAIP, PHRF1, MIF4GD, CDKN2D, RANGAP1, UBN1, KIAA0930, C8orf82, INAFM1, ZNF519, KLHL25, RNF13, FKBP9, COL4A3, ENPP2, BLVRA, ANKMY1, EAF2, PEX13, EIF3C, ZBTB48, CSRNP2, ANKRD11, NME3, ASPSCR1, NEK10, LMAN2L, KCNH3, RPS27L, MUC8, TMED8, HIVEP1, AAMP, RDH11, MLX, SSBP4, ABITRAM, ATXN7L2, SSBP2, SMARCD1, KLHDC3, ACVR1B, SPNS1, NOXRED1, KREMEN2, PLPP1, NIFK, PSMD2, ARIH2, WEE1, PHF5A, MCM3AP, CNNM3, NUP42, DNM3, NRBP1, ARF5, CFAP92, SNRPF, P4HTM, PCYOX1, PRDM5, BAP1, CERS2, PRB3, GRB2, BCL7B, CLASP1, PLD3, ABHD17C, CEL, PDLIM2, RPA1, STOX2, NUBP2, SERTAD1, TP53I13, BOK, CNNM4, ABHD15, TMEM38A, TMED5, FYCO1, RPL39L, INPP5E, ZDHHC7, SOCS4, WDR73, TIGD3, FAM76B, IMMP2L, LY96, TRAF6, ZNF805, ZFYVE26, PATL1, PHF23, SAP18, PPP1R13L, DARS2, CLEC3B, PRPSAP1, IFI30, C1orf198, KLHL36, NR1D2, ARHGEF35, BATF2, PSMC3IP, ZNF383, VIPAS39, SPDL1, POLR2A, STX3, S100Z, GAB2, CHPF2, DGUOK, PDHB, SF3B3, PLEKHO1, NCKIPSD, ANAPC4, FBXO38, CCNB1IP1, AMIGO1, CD2BP2, TADA1, G3BP2, DPYD, TUFM, PPP1R15A, ABHD6, ZC3H11A, ROPN1L, NACAD, LEAP2, ADORA2A, CTSK, INTS5, CRMP1, TMEM184A, SLC25A45, RAB11FIP3, PWWP2A, CDC42BPA, ZSWIM7, BNC2, CAD, L3MBTL2, H2AX, P2RY14, ATXN2L, NUDT9, GSR, NAA30, PROK2, ARID2, SLC13A4, BBX, IPO7, TEX101, ITK, PCBD2, FAM174C, PRIM1, IL1R1, MORC3, ZNF664, PPM1M, HORMAD1, PIGM, CCAR2, RMND5A, PRKRA, SOX8, ITGA5, XPO5, TRIM26, CTSO, GRK4, CLN5, DIRAS1, CYP4F22, FBXO10, TRAF5, ISCA1, NAB1, RAB3A, HOXB7, DBT, CLDN12, SRPK1, NOP14, ASIC1, DRC9, SLC25A1, ZYG11B, ZNF141, FEM1B, WSCD1, LRRC14, ZNF391, POLD3, DMTN, DENND2C, SLC6A19, ADD1, ZCCHC2, TIMCC, ZDHHC3, PGF, DDHD2, RHOT1, INSIG1
